Paper: PMC3614646
Gene lists read by software from the paper's tables and supplementary files (Rummagene). Names were converted to human gene symbols, whatever the organism studied; row order is not kept.

Column: IJBS-2-308.nxml--Genes
Caption: by the existence of several inherited diseases in humans, so called peroxisomal disorders (Table **2**)  Inherited peroxisomal disordersPEX1, PEX2, PEX3, PEX5, PEX6, PEX10, PEX13, PEX14, PEX16, PEX19, PEX26PEX1, PEX5, PEX10, PEX26PEX1, PEX2, PEX26PEX7ABCD1ABCD1, BCAP31ACOXHSD17B4CATPAHX/PHYHGNPATAGPSAGXTTRIMAMACR?
Genes (10): ABCD1, ACOX1, AGPS, AGXT, AMACR, CAT, GNPAT, HSD17B4, PEX7, TRAT1
